Paper: PMC6941958 (part 3 of 6)
Gene lists read by software from the paper's tables and supplementary files (Rummagene). Names were converted to human gene symbols, whatever the organism studied; row order is not kept.

Column: 41467_2019_13803_MOESM17_ESM.xlsx-GeneProjectionMatrix-GENESYMBOL
Caption: example of application of ROMA to TCGA breast-invasive carcinoma is shown in Supplementary Data **14**  Supplementary Data 14
Genes (1441): A2M, ABCA1, ABCB1, ABCC5, ABCC6, ABCG2, ABHD2, ABHD6, ABLIM1, ACAN, ACOT11, ACSL4, ACSM5, ACSS2, ACTA2, ACTL6A, ACTN2, ACVR1C, ACVRL1, ADAM12, ADAM19, ADAM33, ADAM8, ADAMTS1, ADAMTS14, ADAMTS5, ADAMTSL4, ADCY5, ADCYAP1, ADD3, ADM, ADORA2A, ADRA2A, ADRB1, ADRB2, AGPAT2, AGR2, AGT, AHNAK, AIFM2, AIFM3, AIM2, AK5, AKAP12, AKAP5, AKR1C3, AKR7A3, ALDH1A1, ALDH1A2, ALDH1A3, ALDH2, ALDOC, ALOX15B, AMH, AMOTL1, ANGPT1, ANGPTL1, ANGPTL2, ANGPTL4, ANK2, ANKS1B, ANLN, ANO3, ANO6, ANTXR2, ANXA1, ANXA3, AOC3, APBA1, APOB, APOBEC3A, APOBEC3B, APOD, AQP1, AQP11, AQP4, AQP9, ARAP3, ARC, ARHGAP10, ARHGAP24, ARHGAP31, ARHGEF4, ARHGEF6, ARID5B, ARL11, ARL6IP1, ARMC3, ARNT2, ARRDC3, ARTN, ARX, ASB2, ASCL1, ASNS, ASPM, ASTN1, ATAD2, ATF3, ATOH8, ATP1A4, ATP2A1, ATP2C2, ATP5IF1, ATP6AP1, ATP6V0D2, ATP6V1G2, ATP7B, AURKA, AURKB, AVPI1, AVPR1A, B3GAT1, B4GALNT1, B4GALNT2, BACH2, BAIAP2L1, BAIAP2L2, BAMBI, BARD1, BASP1, BATF, BATF2, BAX, BBC3, BCAN, BCL2A1, BCL2L12, BCL2L14, BCL6, BGN, BHLHE41, BIK, BIN1, BIRC5, BLM, BLNK, BMP2, BMP6, BMP8A, BMPR1B, BMX, BNIPL, BOK, BOP1, BRCA1, BRCA2, BRIP1, BST2, BTLA, BUB1, BUB1B, C1QTNF3, C3, C6, CA2, CA3, CA9, CABLES2, CACNA1D, CACNA2D1, CACNA2D2, CACNB2, CACNB3, CACYBP, CALB2, CALR, CAMK1, CAMK2N2, CAMP, CAPN13, CAPN3, CARTPT, CASP14, CASP6, CASQ2, CAT, CAV1, CBX4, CBX7, CCDC40, CCDC8, CCDC80, CCL11, CCL13, CCL14, CCL19, CCL20, CCL21, CCL28, CCN1, CCN4, CCN5, CCNA1, CCNA2, CCNB1, CCNB2, CCND1, CCNE1, CCNE2, CCR4, CCR5, CCR6, CCR7, CCT3, CD101, CD19, CD2, CD200, CD207, CD209, CD22, CD27, CD300LF, CD34, CD36, CD38, CD3E, CD3G, CD48, CD5, CD52, CD6, CD72, CD80, CD86, CDC20, CDC25A, CDC45, CDC6, CDC7, CDCA2, CDCA4, CDCA5, CDCA8, CDH11, CDH13, CDH2, CDH5, CDK1, CDK5, CDK5R1, CDKN1C, CDKN2A, CDKN2C, CDKN3, CDT1, CEACAM5, CEACAM6, CEBPA, CEBPD, CELSR1, CELSR3, CENPA, CENPE, CENPF, CEP43, CERKL, CES1, CFAP90, CFB, CFH, CFI, CGA, CHEK1, CHEK2, CHGA, CHL1, CHRD, CHRNB2, CHST1, CHST11, CHST3, CHST6, CHTF18, CIP2A, CIT, CITED1, CKAP2, CKS1B, CKS2, CLCN2, CLDN11, CLDN7, CLEC11A, CLEC4E, CLEC5A, CLEC7A, CLIP3, CLTC, CNIH3, CNN1, CNTFR, CNTN1, CNTNAP2, COCH, COL14A1, COL1A1, COL22A1, COL2A1, COL3A1, COL5A2, COL6A6, COMP, CPNE7, CR1, CR2, CRABP2, CREB3L1, CRIP1, CRYAB, CSF1, CSF3R, CSMD2, CSMD3, CSPG4, CSPG5, CSRNP1, CST1, CST4, CST5, CST6, CTF1, CTLA4, CTNND2, CTSG, CX3CL1, CX3CR1, CXCL10, CXCL11, CXCL12, CXCL13, CXCL17, CXCL2, CXCL9, CXCR3, CXCR4, CXCR5, CXCR6, CYFIP2, CYGB, CYP26B1, DAB2IP, DACT2, DBF4, DCD, DCDC2, DCN, DDR2, DEGS2, DEPDC1, DES, DHRS2, DKK1, DKK3, DLC1, DLGAP1, DLGAP3, DLL4, DLX1, DLX2, DLX4, DMBT1, DMD, DNA2, DNAAF11, DNAAF4, DNAH1, DNAH11, DNAI1, DNAI7, DNAJB4, DNASE1, DNASE1L3, DNMT3B, DOC2B, DOCK3, DPCD, DPEP1, DPP3, DPP4, DPT, DPYD, DPYSL2, DRD2, DST, DTL, DTX1, DTYMK, DUSP1, DUSP2, DUSP6, E2F1, E2F2, E2F3, E2F5, E2F7, E2F8, EAF2, EBF1, EBF2, EBF3, ECEL1, ECSCR, ECT2, EDA, EDN1, EDN2, EDNRB, EEF1A2, EFEMP1, EFNA3, EFNA4, EFNB1, EFNB3, EGF, EGFL7, EGFR, EGLN3, EGR1, EGR2, EGR3, ELF5, ELOC, ELOVL4, EME1, EMILIN2, EMP1, EMX2, EN1, ENPP2, EOMES, EPAS1, EPCAM, EPHA2, EPHA8, EPHB1, EPHB2, EPHB6, ERBB2, ERG, ESAM, ESPL1, ESR1, ESRP1, ETS2, ETV5, ETV7, EVL, EXO1, EZH2, EZR, F10, F12, F13A1, F3, F5, F7, FA2H, FAIM2, FAM135B, FAM162A, FANCA, FANCB, FANCD2, FANCF, FANK1, FAP, FASLG, FAT4, FBLN1, FBLN2, FBLN5, FBN2, FBXO41, FBXO45, FBXO5, FCGR1A, FCRL3, FEN1, FERMT2, FES, FFAR2, FGA, FGB, FGD4, FGF1, FGF12, FGF2, FGF7, FGFR3, FGFR4, FGG, FGL2, FHL1, FKBP4, FKBPL, FLI1, FLNA, FLNC, FLRT2, FLT3, FLT4, FMOD, FN1, FNDC1, FOLR1, FOS, FOSB, FOXA1, FOXA3, FOXJ1, FOXM1, FOXN3, FOXO1, FOXO4, FOXP3, FRK, FSTL1, FUNDC1, FUT3, FUT8, FZD2, FZD4, FZD7, G0S2, GABARAPL1, GABRB3, GABRD, GABRE, GAD1, GADD45G, GAL, GALNT14, GAPT, GAS1, GAS6, GAS7, GATA3, GATA4, GBE1, GCAT, GCH1, GDAP1, GDF15, GDF9, GFAP, GFRA1, GFRA2, GFRA3, GHR, GIMAP5, GINS1, GJB2, GJB6, GLDC, GNAI1, GNAL, GNG2, GNG4, GNG7, GNMT, GOLM1, GP2, GPAM, GPC3, GPLD1, GPM6A, GPM6B, GPR132, GPR34, GPR37, GPR37L1, GPR65, GPRC5B, GPT, GRB14, GRB7, GREM1, GRIA2, GRIK5, GRIN1, GRK5, GRM4, GRPR, GSN, GSTM5, GZMA, GZMB, GZMM, H1-2, H2AX, H2AZ1, H2BC21, H2BC5, H3C4, HADH, HAND2, HAP1, HAS1, HAS3, HAUS1, HAUS8, HBB, HBEGF, HDC, HELLS, HES6, HIC1, HLA-DQA1, HLA-DQB1, HLF, HMGA1, HMGB2, HMMR, HORMAD1, HOXA3, HOXA4, HOXA5, HOXA7, HOXA9, HOXB13, HOXB2, HOXB9, HOXC11, HP, HPN, HPRT1, HPSE, HSD11B1, HSD17B6, HSH2D, HSPB1, HSPB2, HSPB6, HSPE1, HYAL1, ICAM2, ICOS, ID1, ID4, IDH2, IDO1, IER3, IFI27, IFI6, IFIH1, IFIT2, IFIT3, IFITM1, IFT25, IGF1, IGF2, IGF2BP3, IGFBP6, IKBKE, IKZF3, IL11RA, IL12RB1, IL12RB2, IL17RD, IL18, IL20, IL21R, IL2RA, IL2RB, IL2RG, IL33, IL34, IL4I1, IL6, ILF2, INHA, INHBA, INHBB, INSM1, IRF7, IRS2, IRS4, IRX1, ISG15, ISG20, ISM1, ITGA7, ITGA9, ITGAL, ITGB1BP1, ITIH2, ITK, ITPKA, ITPR1, ITPRIPL1, ITSN1, JAG2, JAM2, JAM3, JUN, JUNB, JUND, KALRN, KANK1, KANK2, KAT2B, KCNB1, KCNH1, KCNH2, KCNJ11, KCNJ2, KCNK5, KCTD12, KCTD5, KDR, KIAA0319, KIF11, KIF14, KIF18A, KIF1A, KIF20A, KIF20B, KIF2C, KIFC1, KIFC2, KIRREL1, KISS1R, KIT, KL, KLB, KLF10, KLF11, KLF2, KLF4, KLF6, KLF9, KLHL13, KLHL3, KLK4, KNL1, KPNA2, KRT10, KRT16, KRT17, KRT18, KRT19, KRT8, LAG3, LALBA, LAMA1, LAMA2, LAMA3, LAMA4, LAMB3, LAMC2, LAPTM4B, LBP, LCAT, LCK, LCN2, LEF1, LEFTY1, LEPR, LGR4, LGR5, LGR6, LHX6, LIFR, LILRB1, LILRB4, LIMS2, LIN28A, LINGO1, LIPE, LMNB1, LMNB2, LMO2, LMO3, LRFN1, LRP1, LRP1B, LRP8, LRRC15, LRRC26, LTB, LTBP2, LUZP2, LY6D, LYNX1, LYPLA1, LYVE1, LYZ, MACROH2A1, MAD2L1, MAEL, MAF, MAGEA4, MANF, MAOA, MAP1B, MAP4K1, MAPK10, MAPK13, MAPK15, MARCHF1, MARCKSL1, MARCO, MAT1A, MATN2, MBOAT7, MC1R, MCAM, MCHR1, MCM10, MCM2, MCOLN2, MECOM, MEF2C, MELK, MEOX2, MESP2, MET, MFAP5, MFGE8, MFNG, MGAT3, MGLL, MICAL2, MIF, MKI67, MKRN3, MLLT11, MME, MMP10, MMP11, MMP12, MMP14, MMP28, MMP3, MMP9, MMRN1, MNX1, MPHOSPH9, MRAS, MRPS30, MS4A1, MSI1, MSI2, MSLN, MSMB, MSR1, MSRB3, MST1R, MSX1, MTBP, MUC1, MUC2, MUC5B, MUC6, MX1, MXD3, MYADM, MYB, MYBL1, MYBL2, MYC, MYCN, MYCT1, MYH11, MYH3, MYL9, MYLK, MYO1G, MYT1, NAALAD2, NAP1L2, NCAM1, NCAPG, NCAPG2, NDC80, NDN, NDP, NDRG2, NEB, NECTIN2, NECTIN4, NEDD9, NEFH, NELL1, NES, NEXMIF, NEXN, NFE2, NFE2L3, NFIB, NFIX, NGEF, NGFR, NHERF1, NHLRC1, NKX3-1, NKX3-2, NKX6-1, NLRP1, NLRX1, NMB, NME1, NMNAT2, NMU, NNAT, NOD2, NOTCH4, NPNT, NPR1, NPTX1, NPTX2, NPY1R, NR2F1, NR3C1, NR3C2, NR4A1, NR4A3, NR5A2, NRCAM, NRG1, NRG2, NRN1, NT5E, NTRK2, NTS, NUAK2, NUDT1, NUF2, NUP210, NUSAP1, OAS1, OAS3, OBSCN, OLR1, ONECUT2, OPN3, ORM1, OSBP2, OSCAR, OSM, OSR1, OTX1, OVOL2, OXTR, P2RY12, P2RY6, PAFAH1B3, PAK1, PAQR4, PARD6B, PARP1, PARP9, PAX2, PAX7, PAX9, PBK, PC, PCDH10, PCDH18, PCDHGA2, PCDHGA6, PCDHGA9, PCDHGB1, PCDHGB6, PCDHGB7, PCLAF, PCNA, PCSK1, PCSK2, PCSK4, PCSK9, PDCD1, PDE1B, PDE2A, PDE3B, PDE6B, PDGFA, PDGFD, PDGFRA, PDK4, PDLIM4, PDRG1, PEMT, PENK, PER1, PFDN2, PFDN6, PFKFB3, PGLYRP2, PGM1, PHLDA2, PIGR, PIK3C2G, PIK3R1, PIK3R6, PKD2, PKMYT1, PLA2G10, PLA2G3, PLA2G4A, PLA2R1, PLAAT1, PLAAT3, PLAAT4, PLAC1, PLAGL1, PLAU, PLAUR, PLCD3, PLEKHG5, PLK1, PLK4, PLTP, PLXNA4, PMAIP1, PNP, PNPLA2, PODN, PODXL2, POLB, POLE2, POLQ, POLR2H, POSTN, PPARA, PPARG, PPAT, PPFIA3, PPFIA4, PPM1F, PPP1R12B, PPP1R14B, PPP1R15A, PPP1R16B, PPP2R1B, PPP2R2C, PRAME, PRDM16, PRDM5, PRDM8, PRELP, PRG4, PRKAR2B, PRKCA, PRKD1, PRKN, PRLR, PRNP, PROS1, PRR11, PRR7, PRSS27, PRX, PSCA, PSD, PSMA5, PSMB3, PSMB9, PSME2, PTCH1, PTGDS, PTGER3, PTGER4, PTGFR, PTGIS, PTGS2, PTH1R, PTK6, PTN, PTPN14, PTPN22, PTPN7, PTPRB, PTPRCAP, PTPRM, PTPRN, PTPRN2, PTPRO, PTPRQ, PTRH2, PTTG1, PYCARD, PYGL, PYGM, QPCT, RAB11FIP1, RAB25, RACGAP1, RAD21, RAD51, RAD54B, RAD54L, RAE1, RAMP1, RAMP2, RANBP17, RAP2C, RAPGEF3, RARRES2, RASD1, RASGRF1, RASGRP1, RASL10A, RASSF6, RBL1, RBP1, RCAN1, RCC1, RECK, REPS2, RET, RFC3, RFC4, RGN, RGS10, RGS4, RGS6, RHOH, RHOJ, RHOU, RIGI, RIMS2, RIMS3, RIPK2, RLN2, RMI1, RNASE1, RNASEH2A, RND3, ROBO2, ROBO3, ROBO4, RP1, RPA3, RPS6KA2, RRAD, RRAS, RRM2, RSPO3, RTN4R, RUMY1, RUNX1T1, RUNX2, S100A11, S100A14, S100A2, S100A4, S100A7, S100A7A, S100A8, S100A9, S100B, S100P, S1PR1, SACK1E, SACK1H, SALL4, SASH1, SATB1, SCD, SCG2, SCGB3A1, SCIN, SCN2A, SCN2B, SCN3B, SCN7A, SCN9A, SCNN1G, SCUBE3, SDC1, SDF2L1, SEC61G, SELE, SELENOP, SELL, SELP, SEMA3A, SEMA3D, SEMA5A, SEMA6A, SEMA6D, SEMA7A, SERPINA3, SERPINB2, SERPINB3, SERPINB4, SERPINF1, SERPING1, SEZ6L, SGCG, SGK1, SH2D1A, SH2D2A, SH2D3C, SHROOM2, SIAH2, SIGLEC5, SIGLEC7, SIGLEC8, SIGLEC9, SIM1, SIM2, SIRPA, SIT1, SIX1, SIX2, SIX3, SIX4, SKA3, SKAP1, SKAP2, SLA2, SLAMF1, SLAMF6, SLC11A1, SLC12A1, SLC12A4, SLC1A2, SLC1A3, SLC20A1, SLC22A3, SLC25A19, SLC25A27, SLC26A3, SLC2A1, SLC2A4, SLC30A8, SLC39A6, SLC4A5, SLC5A8, SLC7A11, SLC7A5, SLC9A2, SLIT1, SLIT2, SLIT3, SMPD3, SNAP25, SNCA, SNCG, SNPH, SNRPA1, SNRPB, SNRPD1, SNRPE, SOCS2, SOCS3, SOD3, SORBS2, SORD, SOX11, SOX17, SOX2, SOX5, SOX7, SPA17, SPAG5, SPAG6, SPARCL1, SPC25, SPDEF, SPIB, SPINT2, SPNS2, SPP1, SPRY1, SPRY2, SPTBN1, SRCIN1, SRMS, SRPK3, SRPX, SSPN, SSTR2, ST6GAL2, ST8SIA2, STAB1, STAT1, STAT5A, STAT5B, STIL, STMN1, STRA6, STX1A, STXBP1, SULF1, SULF2, SUN2, SYCP2, SYNE1, SYNM, SYT15, TACC1, TACC3, TACR1, TAL1, TAP1, TAS1R3, TBC1D4, TBC1D7, TBC1D9, TBCE, TBX1, TCF7L1, TCF7L2, TCL1A, TCN2, TDRD1, TDRD5, TEAD1, TEK, TEKT2, TFEC, TFF1, TFF3, TFPI, TFPT, TFR2, TFRC, TGFB1I1, TGFBR2, TGFBR3, THBD, THBS2, THOC6, THPO, THRA, THRB, THRSP, TIE1, TIMP4, TK1, TLE4, TLE6, TLR4, TLX1, TMEFF1, TMEM132A, TMEM14A, TMEM158, TMPRSS4, TMPRSS6, TNFRSF10D, TNFRSF18, TNFRSF4, TNFRSF6B, TNFRSF8, TNFSF11, TNFSF12, TNFSF13B, TNFSF4, TNNI3, TNS1, TNS4, TOP2A, TOX3, TP53INP1, TP63, TPD52, TPH1, TPM3, TPSD1, TPX2, TRAF2, TRAF3IP3, TRAF5, TRAIP, TREM1, TRH, TRIB3, TRIM2, TRIM29, TRIM67, TRPM2, TRPM8, TRPS1, TTK, TTN, TUBA1C, TUBB3, TUBB6, TWIST1, TWIST2, TXN, TXNIP, TYMP, TYMS, TYRO3, UBASH3A, UBD, UBE2C, UBE2S, UCP3, UGCG, UHRF1, ULBP2, UMODL1, UNC5A, UNC5B, UNC5CL, USP18, USP2, UTRN, VANGL1, VAV3, VCAN, VEGFB, VGF, VGLL3, VIM, VIPR1, VLDLR, VSTM2A, VSTM2L, VTN, VWF, WASF3, WLS, WNT11, WNT3, WT1, XBP1, XIRP1, XRCC2, YAP1, YWHAZ, ZBTB16, ZEB2, ZFP36, ZFP36L2, ZG16B, ZIC1, ZMYND10, ZNF124, ZNF385B, ZNF423, ZNF681, ZNF703

Column: 41467_2019_13803_MOESM15_ESM.xlsx-BRCA-Target
Caption: critical drug genes, of which 18 were tumor suppressors and 59 oncogenes (Supplementary Data **12**)  Supplementary Data 12
Genes (77): ABAT, ABCC9, ADRA2A, AQP9, ATP1B2, AURKA, AURKB, BIRC5, BMX, CA12, CACNA1D, CACNA2D2, CCNA2, CCNB1, CCND1, CCNE1, CDC25A, CDC25C, CDK1, CHEK1, CHEK2, CHRNA5, COX6C, DDC, DNMT3B, EBP, EPHA2, ERBB2, ESR1, F7, FGF2, FLI1, FOXM1, GABBR2, GJB2, GPRC5A, HASPIN, ITPR1, KCNB1, KCNE4, KCNJ11, KDR, KIF11, LIPE, LPL, MET, MMP1, MMP13, MYLK, NAT1, NTRK2, PAH, PDE11A, PDE1C, PLAU, PLK1, PLK4, PNP, POLE2, PPAT, PROS1, PTGER3, RETSAT, RIPK2, RRM2, S1PR1, SCN2B, SLC15A1, SLC6A11, SQLE, TACR1, THRB, TIE1, TOP2A, TTK, TUBA1C, TYMS

Column: 41467_2019_13803_MOESM15_ESM.xlsx-DualRole-Gene; 41467_2019_13803_MOESM15_ESM.xlsx-DualRole-ID; 41467_2019_13803_MOESM15_ESM.xlsx-DualRole-ensgene
Caption: critical drug genes, of which 18 were tumor suppressors and 59 oncogenes (Supplementary Data **12**)  Supplementary Data 12
Genes (22): ADRA2A, ALOX5, BCL2, CACNA2D2, CYP17A1, CYSLTR2, DPP4, FBP1, FGF2, FYN, GLRB, HPGDS, ITPR1, LRRK2, MET, PAH, PDE2A, PDGFRA, PROS1, RYR2, SCN4B, TEK

Column: 41467_2019_13803_MOESM12_ESM.xlsx-Sheet_1-GeneSymbol
Caption: driver genes (eg. observed amplification of oncogenes and deletion of tumor suppressors) (Supplementary Data **9**)  Supplementary Data 9
Genes (836): ABCA6, ABCA9, ABCC2, ABCC3, ABR, ACHE, ACSM2A, ACTBL2, ACTL6A, ACTL8, ADA, ADAM22, ADAMTS14, ADAMTS6, ADAMTSL5, ADCY8, ADH6, ADRA2C, AGMAT, AGT, AHNAK2, AHR, AKT3, ALDH1A1, ALDH2, ALG3, ALOX15B, AMOT, AMPD1, AMY1A, ANGPTL4, ANKRD35, ANLN, ANXA1, ANXA6, APBA2, ARHGAP11A, ARHGAP11B, ARHGAP15, ARHGAP19, ARHGAP23, ARHGAP24, ARHGEF6, ARID3A, ARSI, ASF1B, ASPM, ATAD2, ATG2B, ATP2C2, AURKB, B2M, B3GNT3, B3GNT7, BASP1, BCL2, BCL2L12, BCO2, BID, BIRC5, BLM, BRCA1, BRCA2, BRI3BP, BRIP1, BRIX1, BRSK1, BUB1B, C14orf132, C14orf180, C18orf54, C1QB, C1QC, C1orf116, C1orf162, C1orf226, C3, C5AR1, C5orf34, CABP4, CACNA2D2, CACNG4, CADM3, CARD16, CASP7, CATSPERB, CBLN2, CBX3, CC2D2B, CCDC102B, CCDC18, CCL13, CCL18, CCL20, CCNA2, CCNB1, CCNB2, CCND1, CCNE1, CCNE2, CCNI2, CCR6, CD101, CD163, CD177, CD300C, CD300LG, CD33, CD34, CD37, CD52, CD55, CD69, CD70, CD79B, CD93, CDC25A, CDC42EP1, CDC45, CDC6, CDC7, CDCA2, CDCA3, CDCA4, CDCA5, CDH13, CDH3, CDH5, CDH6, CDH7, CDK1, CDK4, CDKN2A, CDKN2B, CDKN3, CDT1, CELSR1, CENATAC, CENPA, CENPE, CENPF, CENPH, CENPK, CENPO, CENPW, CEP170, CEP55, CFAP20DC, CHAF1A, CHEK1, CHGA, CHTF18, CIDEC, CIT, CKAP2, CKS2, CLDN2, CLEC1A, CLEC5A, CLIP3, CMKLR1, CNRIP1, CNTN4, CNTNAP3, COL11A1, COL1A1, COL23A1, COL4A3, COL6A3, COLEC10, COMP, CORO2A, CPA4, CPM, CPSF3, CREB5, CRIP1, CRLF1, CRTAM, CRYM, CSF1R, CSF2, CTXN1, CXCL10, CYGB, CYP17A1, CYP3A5, CYP7B1, CYSLTR2, DACT2, DCHS1, DCLK1, DCN, DEGS2, DEPDC1, DEPDC1B, DEPDC7, DGKI, DHX34, DIAPH3, DIRAS1, DIRAS2, DIXDC1, DLGAP5, DMD, DNA2, DNASE1L3, DNM3, DOCK10, DOCK2, DOK3, DORIP1, DPY19L1, DPYSL2, DPYSL3, DSCC1, DTL, DTYMK, DUOXA1, DYNC2H1, DYNLRB2, E2F1, E2F2, E2F6, E2F7, EBF1, EBI3, ECT2, EFHC1, ELF3, ELFN2, ELMO1, EML1, ENTPD2, ENTPD8, EPHA2, EPHA4, EPHX3, EPS8L1, ERBB2, EREG, ERG, ESAM, ESCO2, ESPL1, ESRP1, ETNK2, ETV1, EVPL, EXO1, EYA2, EZH1, EZH2, F10, F13A1, F2RL2, F5, F7, F8, FAM110B, FAM162B, FAM163A, FAM167B, FAM171A2, FAM43A, FANCC, FANCD2, FANCI, FAS, FAT3, FBLN5, FBN3, FBP1, FBXO15, FBXO5, FCER1A, FCER1G, FCGBP, FCGR3A, FCHO2, FCHSD1, FCN1, FCRLA, FEN1, FER1L6, FEZ1, FGD5, FGR, FHL1, FHL5, FILIP1, FIRRM, FLI1, FLRT2, FOXM1, FRY, FSTL3, FUT3, FUT8, FXYD1, FXYD6, FYN, FZD2, G0S2, GABBR2, GABRB2, GALNT7, GARIN2, GARNL3, GCG, GDPD5, GEN1, GET4, GGCT, GGTLC1, GIMAP1, GIMAP4, GIMAP5, GINS1, GINS2, GJA5, GJB6, GNA14, GNLY, GOLGA7B, GP1BA, GPM6A, GPR161, GPR19, GPR35, GPR37, GPR65, GPRC5A, GPRIN1, GPSM2, GPX3, GRB7, GRIN2C, GRTP1, GTPBP4, GTSE1, GUCY1A2, GZMM, H2AX, H2AZ1, H3-3A, HAL, HAP1, HELLS, HES2, HES6, HEY2, HIGD1B, HJURP, HK3, HKDC1, HLF, HMBS, HMGB2, HMGB3, HMGCL, HMMR, HPGDS, HPS3, HROB, HSD17B13, HSD17B14, HSP90AA1, HSP90B1, HSPA12B, HSPA6, HTR1D, HVCN1, ICAM1, ICAM5, IDI2, IER5L, IFFO2, IFIT2, IFNE, IGF2BP2, IGF2BP3, IGFBPL1, IGSF6, IGSF9, IKZF2, IL10RA, IL2RA, IL4I1, IL7R, INPP5D, INPP5K, IQGAP2, IRAG2, IRF5, IRS1, IRS4, IRX1, ISYNA1, ITGA10, ITGA2, ITGA3, ITGAL, ITGB4, ITK, ITPR1, JAG2, JAM3, KCNA3, KCNE4, KCNJ2, KCNQ3, KIF14, KIF15, KIF18B, KIF19, KIF20A, KIF20B, KIF24, KNTC1, KPNA2, KRT13, KRT15, KRT16, KRT19, KRT5, KRT6C, KYNU, LAD1, LAMB3, LAMC2, LAPTM5, LAYN, LBX2, LCN2, LCP2, LEMD1, LIFR, LIG1, LIMD2, LIMS2, LIN9, LINGO2, LMCD1, LMNB1, LMNB2, LOX, LRATD2, LRG1, LRP2BP, LTBP1, LTC4S, LUM, LY86, LYAR, MACC1, MAD2L1, MAFF, MAMLD1, MAN1C1, MAP1A, MAP1B, MARCKS, MARVELD2, MASTL, MATN2, MCAM, MCC, MCM10, MCM2, MCM6, MCM7, MCM8, MEGF9, MEIS1, MEOX1, MET, MFAP2, MGAT3, MGP, MIPEP, MKI67, MLPH, MLXIPL, MMP1, MMP16, MMP17, MPHOSPH9, MRPL23, MRTO4, MTBP, MTHFD1L, MTMR11, MUC2, MX1, MYB, MYBL2, MYBPH, MYCT1, MYH10, NAV3, NBL1, NCAPG, NCAPH, NCOA7, NDRG1, NEGR1, NEIL3, NEK2, NEURL1B, NGEF, NGF, NGFR, NIBAN1, NLRP3, NOD1, NOL10, NOP10, NPAS1, NPTXR, NR1D1, NT5DC2, NTNG1, NUDT1, NUF2, NUP155, NUSAP1, OAS2, OASL, OIP5, OTOS, OTUB2, P2RY1, P2RY12, P2RY14, PADI2, PAH, PALM, PALM2AKAP2, PALM3, PALMD, PAPLN, PAPPA, PAQR7, PAXIP1, PBK, PCDH1, PCDH12, PCDH17, PCDHA4, PCNA, PCSK4, PDE4C, PDGFRB, PDIA5, PDK4, PDLIM2, PDLIM3, PDLIM4, PER2, PGAM5, PGM5, PHF19, PHLDA2, PHLDA3, PID1, PIERCE1, PKP1, PLAG1, PLCB2, PLCD3, PLD4, PLEKHO1, PLK1, PLP2, PLXND1, PMP22, PNMA2, PNPLA7, POC1A, POLA2, POLB, POLD1, POLE, POLQ, PON2, POPDC1, PPIAL4G, PPM1H, PPP1R1B, PRC1, PRELP, PREX1, PRIM2, PRR11, PRR15, PRRT4, PRSS1, PRSS3, PSMC3IP, PSMG3, PSRC1, PTAFR, PTGIR, PTPRC, PTPRN, PTPRN2, PTPRS, PUS1, PWWP3B, PXMP2, QSOX1, RAB17, RAB32, RACGAP1, RAD23B, RAD51, RAD51AP1, RADX, RAMP1, RANBP1, RANBP3L, RASD2, RASGRP4, RASIP1, RASL10A, RASSF2, RBMS3, RBP4, RBPMS, RCC1, REC8, RECQL4, REEP2, REN, RENBP, RFC4, RFC5, RFWD3, RGS16, RGS4, RGS9, RHOBTB2, RIBC2, RIN3, RIT1, RNASE1, RNASEH1, ROBO4, ROR1, RPL39L, RRM1, RRM2, RTKN2, RTN4RL1, RUMY1, RUMY2, RUMY4, RXRG, RYR2, S1PR1, SAA2, SAC3D1, SACK1A, SACK1D, SARDH, SASS6, SCARF1, SCD, SCN2B, SCN4B, SDC2, SDK1, SDK2, SDR16C5, SEC14L2, SEC61G, SELL, SELPLG, SEMA3D, SEMA3G, SERF2, SERPINA11, SFXN1, SH2B3, SHCBP1, SHROOM4, SIGLEC1, SIGLEC7, SIRPA, SKA1, SKA3, SKP2, SLAMF1, SLAMF8, SLC13A1, SLC15A1, SLC16A2, SLC26A4, SLC26A7, SLC27A6, SLC29A4, SLC2A5, SLC2A6, SLC2A9, SLC6A14, SLC7A5, SLC7A7, SMC2, SMPDL3A, SNRK, SOBP, SORBS2, SOSTDC1, SPAG5, SPDYC, SPHK1, SPMIP5, SPOCK1, SPOCK2, SPP1, SREBF1, SRPX2, SSPN, SSX2IP, STING1, STMN1, STMN2, STOX2, SUV39H2, SYCE1L, SYN1, SYNE1, SYTL5, TACC3, TBC1D2, TBC1D7, TBX3, TBXAS1, TCEAL5, TCF4, TCL1A, TCOF1, TFPI2, TGFBR1, TGFBR3, TIE1, TIMP1, TIPE2, TK1, TM4SF19, TMC6, TMEM100, TMEM119, TMEM130, TMEM140, TMEM145, TMEM171, TMEM201, TMEM204, TMEM215, TMEM220, TMEM232, TMEM59L, TMEM92, TMPO, TMPRSS6, TNC, TNFRSF1B, TNFRSF9, TNFSF4, TNFSF9, TNS3, TP73, TPX2, TRAIP, TRIM21, TRIM47, TRIP13, TRNP1, TROAP, TRPM3, TSHR, TSPAN33, TSPAN4, TTBK2, TTC36, TTC39B, TTF2, TTK, TUSC3, TXNRD1, UBE2C, UBE2L6, UBE2O, UBE2S, UBE2T, UBXN11, UGT2B7, UHRF1, UPP1, UQCC6, USP2, VASH1, VAV3, VCAN, VGLL1, VGLL3, VNN1, VRK1, VSIG1, VSIG2, WARS1, WASF1, WASF3, WDHD1, WDR62, WDR76, WNT10A, WNT2B, WNT7B, XDH, XPR1, XRCC2, XRCC3, ZBTB16, ZCCHC12, ZEB1, ZEB2, ZMYND10, ZNF124, ZNF367, ZNF552, ZNF670, ZNF695, ZWINT

Column: 41467_2019_13803_MOESM12_ESM.xlsx-Sheet_1-ID
Caption: driver genes (eg. observed amplification of oncogenes and deletion of tumor suppressors) (Supplementary Data **9**)  Supplementary Data 9
Genes (830): ABCA6, ABCA9, ABCC2, ABCC3, ABR, ACHE, ACSM2A, ACTBL2, ACTL6A, ACTL8, ADA, ADAM22, ADAMTS14, ADAMTS6, ADAMTSL5, ADCY8, ADH6, ADRA2C, AGMAT, AGT, AHNAK2, AHR, AKT3, ALDH1A1, ALDH2, ALG3, ALOX15B, AMOT, AMPD1, ANGPTL4, ANKRD35, ANLN, ANXA1, ANXA6, APBA2, ARHGAP11A, ARHGAP11B, ARHGAP15, ARHGAP19, ARHGAP23, ARHGAP24, ARHGEF6, ARID3A, ARSI, ASF1B, ASPM, ATAD2, ATG2B, ATP2C2, AURKB, B2M, B3GNT3, B3GNT7, BASP1, BCL2, BCL2L12, BCO2, BID, BIRC5, BLM, BRCA1, BRCA2, BRI3BP, BRIP1, BRIX1, BRSK1, BUB1B, C14orf132, C14orf180, C18orf54, C1QB, C1QC, C1orf116, C1orf162, C1orf226, C3, C5AR1, C5orf34, CABP4, CACNA2D2, CACNG4, CADM3, CARD16, CASP7, CATSPERB, CBLN2, CBX3, CC2D2B, CCDC102B, CCDC18, CCL13, CCL18, CCL20, CCNA2, CCNB1, CCNB2, CCND1, CCNE1, CCNE2, CCNI2, CCR6, CD101, CD163, CD177, CD300C, CD300LG, CD33, CD34, CD37, CD52, CD55, CD69, CD70, CD79B, CD93, CDC25A, CDC42EP1, CDC45, CDC6, CDC7, CDCA2, CDCA3, CDCA4, CDCA5, CDH13, CDH3, CDH5, CDH6, CDH7, CDK1, CDK4, CDKN2A, CDKN2B, CDKN3, CDT1, CELSR1, CENATAC, CENPA, CENPE, CENPF, CENPH, CENPK, CENPO, CENPW, CEP170, CEP55, CFAP20DC, CHAF1A, CHEK1, CHGA, CHTF18, CIDEC, CIT, CKAP2, CKS2, CLDN2, CLEC1A, CLEC5A, CLIP3, CMKLR1, CNRIP1, CNTN4, CNTNAP3, COL11A1, COL1A1, COL23A1, COL4A3, COL6A3, COLEC10, COMP, CORO2A, CPA4, CPM, CPSF3, CREB5, CRIP1, CRLF1, CRTAM, CRYM, CSF1R, CSF2, CTXN1, CXCL10, CYGB, CYP17A1, CYP3A5, CYP7B1, CYSLTR2, DACT2, DCHS1, DCLK1, DCN, DEGS2, DEPDC1, DEPDC1B, DEPDC7, DGKI, DHX34, DIAPH3, DIRAS1, DIRAS2, DIXDC1, DLGAP5, DMD, DNA2, DNASE1L3, DNM3, DOCK10, DOCK2, DOK3, DORIP1, DPY19L1, DPYSL2, DPYSL3, DSCC1, DTL, DTYMK, DUOXA1, DYNC2H1, DYNLRB2, E2F1, E2F2, E2F6, E2F7, EBF1, EBI3, ECT2, EFHC1, ELF3, ELFN2, ELMO1, EML1, ENTPD2, ENTPD8, EPHA2, EPHA4, EPHX3, EPS8L1, ERBB2, EREG, ERG, ESAM, ESCO2, ESPL1, ESRP1, ETNK2, ETV1, EVPL, EXO1, EYA2, EZH1, EZH2, F10, F13A1, F2RL2, F5, F7, F8, FAM110B, FAM162B, FAM163A, FAM167B, FAM171A2, FAM43A, FANCC, FANCD2, FANCI, FAS, FAT3, FBLN5, FBN3, FBP1, FBXO15, FBXO5, FCER1A, FCER1G, FCGBP, FCGR3A, FCHO2, FCHSD1, FCN1, FCRLA, FEN1, FER1L6, FEZ1, FGD5, FGR, FHL1, FHL5, FILIP1, FIRRM, FLI1, FLRT2, FOXM1, FRY, FSTL3, FUT3, FUT8, FXYD1, FXYD6, FYN, FZD2, G0S2, GABBR2, GABRB2, GALNT7, GARIN2, GARNL3, GCG, GDPD5, GET4, GGCT, GGTLC1, GIMAP1, GIMAP4, GIMAP5, GINS1, GINS2, GJA5, GJB6, GNA14, GNLY, GOLGA7B, GP1BA, GPM6A, GPR161, GPR19, GPR35, GPR37, GPR65, GPRC5A, GPRIN1, GPSM2, GPX3, GRB7, GRIN2C, GRTP1, GTPBP4, GTSE1, GUCY1A2, GZMM, H2AX, H2AZ1, HAL, HAP1, HELLS, HES2, HES6, HEY2, HIGD1B, HJURP, HK3, HKDC1, HLF, HMBS, HMGB2, HMGB3, HMGCL, HMMR, HPGDS, HPS3, HROB, HSD17B13, HSD17B14, HSP90AA1, HSP90B1, HSPA12B, HSPA6, HTR1D, HVCN1, ICAM1, ICAM5, IDI2, IER5L, IFFO2, IFIT2, IFNE, IGF2BP2, IGF2BP3, IGFBPL1, IGSF6, IGSF9, IKZF2, IL10RA, IL2RA, IL4I1, IL7R, INPP5D, INPP5K, IQGAP2, IRAG2, IRF5, IRS1, IRS4, IRX1, ISYNA1, ITGA10, ITGA2, ITGA3, ITGAL, ITGB4, ITK, ITPR1, JAG2, JAM3, KCNA3, KCNE4, KCNJ2, KCNQ3, KIF14, KIF15, KIF18B, KIF19, KIF20A, KIF20B, KIF24, KNTC1, KPNA2, KRT13, KRT15, KRT16, KRT19, KRT5, KRT6C, KYNU, LAD1, LAMB3, LAMC2, LAPTM5, LAYN, LBX2, LCN2, LCP2, LEMD1, LIFR, LIG1, LIMD2, LIMS2, LIN9, LINGO2, LMCD1, LMNB1, LMNB2, LOX, LRATD2, LRG1, LRP2BP, LTBP1, LTC4S, LUM, LY86, LYAR, MACC1, MAD2L1, MAFF, MAMLD1, MAN1C1, MAP1A, MAP1B, MARCKS, MARVELD2, MASTL, MATN2, MCAM, MCC, MCM10, MCM2, MCM6, MCM7, MCM8, MEGF9, MEIS1, MEOX1, MET, MFAP2, MGAT3, MGP, MIPEP, MKI67, MLPH, MLXIPL, MMP1, MMP16, MMP17, MPHOSPH9, MRPL23, MRTO4, MTBP, MTHFD1L, MTMR11, MUC2, MX1, MYB, MYBL2, MYBPH, MYCT1, MYH10, NAV3, NCAPG, NCAPH, NCOA7, NDRG1, NEGR1, NEIL3, NEK2, NEURL1B, NGEF, NGF, NGFR, NIBAN1, NLRP3, NOD1, NOL10, NOP10, NPAS1, NPTXR, NR1D1, NT5DC2, NTNG1, NUDT1, NUF2, NUP155, NUSAP1, OAS2, OASL, OIP5, OTOS, OTUB2, P2RY1, P2RY12, P2RY14, PADI2, PAH, PALM, PALM2AKAP2, PALM3, PALMD, PAPLN, PAPPA, PAQR7, PAXIP1, PBK, PCDH1, PCDH12, PCDH17, PCDHA4, PCNA, PCSK4, PDE4C, PDGFRB, PDIA5, PDK4, PDLIM2, PDLIM3, PDLIM4, PER2, PGAM5, PGM5, PHF19, PHLDA2, PHLDA3, PID1, PIERCE1, PKP1, PLAG1, PLCB2, PLCD3, PLD4, PLEKHO1, PLK1, PLP2, PLXND1, PMP22, PNMA2, PNPLA7, POC1A, POLA2, POLB, POLD1, POLE, POLQ, PON2, POPDC1, PPM1H, PPP1R1B, PRC1, PRELP, PREX1, PRIM2, PRR11, PRR15, PRRT4, PRSS1, PRSS3, PSMC3IP, PSMG3, PSRC1, PTAFR, PTGIR, PTPRC, PTPRN, PTPRN2, PTPRS, PUS1, PWWP3B, PXMP2, QSOX1, RAB17, RAB32, RACGAP1, RAD23B, RAD51, RAD51AP1, RADX, RAMP1, RANBP1, RANBP3L, RASD2, RASGRP4, RASIP1, RASL10A, RASSF2, RBMS3, RBP4, RBPMS, RCC1, REC8, RECQL4, REEP2, REN, RENBP, RFC4, RFC5, RFWD3, RGS16, RGS4, RGS9, RHOBTB2, RIBC2, RIN3, RIT1, RNASE1, RNASEH1, ROBO4, ROR1, RPL39L, RRM1, RRM2, RTKN2, RTN4RL1, RUMY1, RUMY2, RUMY4, RXRG, RYR2, S1PR1, SAA2, SAC3D1, SACK1A, SACK1D, SARDH, SASS6, SCARF1, SCD, SCN2B, SCN4B, SDC2, SDK1, SDK2, SDR16C5, SEC14L2, SEC61G, SELL, SELPLG, SEMA3D, SEMA3G, SERF2, SERPINA11, SFXN1, SH2B3, SHCBP1, SHROOM4, SIGLEC1, SIGLEC7, SIRPA, SKA1, SKA3, SKP2, SLAMF1, SLAMF8, SLC13A1, SLC15A1, SLC16A2, SLC26A4, SLC26A7, SLC27A6, SLC29A4, SLC2A5, SLC2A6, SLC2A9, SLC6A14, SLC7A5, SLC7A7, SMC2, SMPDL3A, SNRK, SOBP, SORBS2, SOSTDC1, SPAG5, SPDYC, SPHK1, SPMIP5, SPOCK1, SPOCK2, SPP1, SREBF1, SRPX2, SSPN, SSX2IP, STING1, STMN1, STMN2, STOX2, SUV39H2, SYCE1L, SYN1, SYNE1, SYTL5, TACC3, TBC1D2, TBC1D7, TBX3, TBXAS1, TCEAL5, TCF4, TCL1A, TCOF1, TFPI2, TGFBR1, TGFBR3, TIE1, TIMP1, TIPE2, TK1, TM4SF19, TMC6, TMEM100, TMEM119, TMEM130, TMEM140, TMEM145, TMEM171, TMEM201, TMEM204, TMEM215, TMEM220, TMEM232, TMEM59L, TMEM92, TMPO, TMPRSS6, TNC, TNFRSF1B, TNFRSF9, TNFSF4, TNFSF9, TNS3, TP73, TPX2, TRAIP, TRIM21, TRIM47, TRIP13, TRNP1, TROAP, TRPM3, TSHR, TSPAN33, TSPAN4, TTBK2, TTC36, TTC39B, TTF2, TTK, TUSC3, TXNRD1, UBE2C, UBE2L6, UBE2O, UBE2S, UBE2T, UBXN11, UGT2B7, UHRF1, UPP1, UQCC6, USP2, VASH1, VAV3, VCAN, VGLL1, VGLL3, VNN1, VRK1, VSIG1, VSIG2, WARS1, WASF1, WASF3, WDHD1, WDR62, WDR76, WNT10A, WNT2B, WNT7B, XDH, XPR1, XRCC2, XRCC3, ZBTB16, ZCCHC12, ZEB1, ZEB2, ZMYND10, ZNF124, ZNF367, ZNF670, ZNF695, ZWINT
